Paper: PMC11668352
Source: Rummagene, which extracts columns of genes from supplementary tables. Genes are given as human symbols even where the study used another organism, and not in the table's order.

Column: iovs-65-14-34_s001.pdf-1-Gene
Genes (7): DDIT3, TXNIP, XBP1, EIF2AK3, ATF6, GAPDH, ATF4
